Gene lists read by software from the paper's tables and supplementary files (Rummagene). Names were converted to human gene symbols, whatever the organism studied; row order is not kept.

Genes (477): ABAT ABCA5 ABLIM3 ACACB ACADL ACSL5 ACSM3 ACTA2 ACTN1 ADAM10 ADAM12 ADAM19 ADAM28 ADAM9 ADHFE1 AEBP1 AFAP1 AHNAK2 AHR ALB ALDOC ALOX5AP ANGPT2 ANLN ANO1 ANPEP ANTXR1 ANTXR2 ANXA1 ANXA2 AOX1 AP2B1 APLP2 APOL1 AQP8 ARHGAP1 ARL4C ARSL ASPM ATP2B4 ATP8A1 AZGP1 BACE1 BCL11A BGN BHLHA15 BHLHE40 BIRC3 BMAL2 BMPR2 BNIP3 BRSK2 BTG2 BUB1 C5 CALD1 CALU CAMK2N1 CAP1 CAPG CCDC110 CCDC69 CCL18 CCL20 CCN4 CCNB2 CD109 CD58 CD68 CDH11 CDH3 CEACAM1 CEACAM5 CEACAM6 CENPF CENPK CEP170 CEP55 CFL1 CHAD CHEK1 CHN2 CHRM3 CKAP2 CKS2 CLIC1 CNN2 COBLL1 COL10A1 COL11A1 COL12A1 COL1A1 COL3A1 COL5A2 COL6A3 COL8A1 COMP CORO1C CORO2A COXFA4L3 CRAT CRIP1 CSTB CTH CTHRC1 CTNND2 CTSB CTSE CTTN CTTNBP2NL CXCL5 CXXC4 CYB5A DAPP1 DCBLD1 DCBLD2 DDC DIO2 DKK1 DKK3 DLGAP5 DLK1 DNASE1 DOCK5 DPEP1 DPP10 DTNA ECE2 ECHDC3 ECM1 ECT2 EDIL3 EDNRA EFNA5 EFNB2 EGF EGLN3 ELAPOR1 ENO1 ENTPD1 ENTPD3 EPB41L4B EPHX1 EPHX2 EPSTI1 ERN1 ERP27 ESRRG ETV1 F11 FAP FAR2 FBN1 FBXO32 FBXW12 FCGR3A FERMT1 FGD6 FHL2 FKBP11 FLT3 FMN1 FN1 FNDC1 FRMD6 FXYD5 GAMT GAPDH GAS2 GATA4 GATM GBP2 GBP3 GCAT GJB2 GLS2 GMNN GNMT GOLM1 GPHA2 GPNMB GPRC5A GPSM2 GPT2 GPX8 GRB10 GRB14 GREM1 GRPR GSTA2 GUCA1C HEPH HK1 HK2 HOXB3 HPGD HPN HUNK IFI27 IFI30 IFI44 IFITM1 IFRD1 IGFBP2 IGFBP3 IGFBP5 IL1RAP IL22RA1 IMPA2 INPP4B IRAK3 ITGA11 ITGA2 ITGA3 ITGB1 ITGB4 ITGB5 JPT1 JUP KCNK1 KCTD16 KIF11 KIF1A KITLG KLB KRT17 KRT19 KYNU LAMA3 LAMA4 LAMB3 LAMC2 LARP1B LCN2 LDHA LEF1 LGALS1 LGALS2 LGALS3 LGALS3BP LIFR LIMS1 LMO3 LTBP1 LUM LYZ MALL MAP4K4 MAT1A MATN3 MCM6 MCOLN3 MET MFAP5 MFGE8 MGLL MKI67 MKNK1 MMP1 MPV17L MPZL2 MST1R MT1F MT1H MTMR11 MUC15 MX2 MXD1 MYH9 MYO1D MYOF NCAPG NCF2 NDC80 NEK2 NOX4 NPC1 NQO1 NR5A2 NRCAM NRG4 NRP2 NT5E NTM NTRK2 NUCB2 OAS1 OAS2 OLR1 ONECUT1 OR4D5 OR8D4 OSBPL10 OSBPL3 P2RX1 PABPC4 PAH PAK3 PBLD PCDH7 PDCD4 PDIA2 PDK4 PDPN PEX5L PHGDH PHYHIPL PLAAT5 PLAC8 PLAT PLAU PLAUR PLCB1 PLEK2 PLEKHB2 PLOD2 PLS3 PLXDC2 PLXNC1 PM20D1 PMEPA1 PNLIPRP1 POGLUT2 PON2 POSTN PPARG PRDM1 PRKCI PRLR PROX1 PRRX1 PRSS1 PRSS3 PSAT1 PSMB8 PSMB9 PTF1A PTGER4 PTPRN2 PTTG1IP PWWP3B RAB23 RAB26 RAB31 RAB3D RAC1 RACGAP1 RAD51AP1 RALB RAP1GAP2 RAPH1 RASAL2 RBMS1 RBP1 RBPJL RFTN1 RGN RHBDL2 RIC3 RNF212 RPH3AL RSAD2 RUNX1 RUNX2 RYR2 S100A10 S100A16 S100A4 S100A6 S100P SACK1D SAMD9 SCD5 SDK1 SDR16C5 SEC11C SEL1L SEMA3A SEMA3C SERINC2 SERPINB5 SERPINH1 SERPINI1 SERPINI2 SFN SGIP1 SH3PXD2B SHCBP1 SIDT2 SKAP2 SLC16A1 SLC16A10 SLC16A12 SLC16A4 SLC17A4 SLC25A24 SLC2A1 SLC38A3 SLC39A5 SLC39A8 SLC41A1 SLC43A1 SLC4A4 SLC6A14 SLC6A6 SLPI SNTG2 SORBS2 SPOCK1 SPRY4 SPTLC2 SQLE SRPX2 SSR4 STAT1 STING1 STK33 STK38 STXBP6 SULF1 SULF2 SV2B SYBU SYTL2 TANC2 TAP1 TCEA3 TES TFAP2A TGFBI TGM2 THBS2 TIMP1 TIMP2 TMC5 TMED6 TMEM131L TMEM154 TMEM97 TMPRSS4 TMSB10 TNFAIP6 TNFRSF21 TNFSF4 TNIK TOP2A TPM2 TPST2 TPX2 TRHDE TRIM16 TRIM29 TRIM59 TRPV6 TSC22D1 TSPAN1 TSPAN5 TTLL7 TTN TUBA1C TWSG1 TXN UBASH3B UBE2T USP2 VCAN VCL VEPH1 VIPR2 WDR1 WNK2 WNT2 XBP1 YWHAB YWHAZ ZNF532 ZNFX1
Column: Table_1.XLSX-Table_S3-Table_S3_Differentially_expressed_genes_DEGs
Caption: were obtained (Figure 2A). Of those, 231 DEGs were identified upregulated and 252 downregulated (**Supplementary Table 1**)  Click here for additional data file

Genes (463): ABAT ABCA5 ABLIM3 ACACB ACADL ACSM3 ACTA2 ACTN1 ADAM10 ADAM12 ADAM19 ADAM28 ADAM9 ADHFE1 AFAP1 AHNAK2 AHR ALB ALDOC ALOX5AP ANGPT2 ANLN ANO1 ANPEP ANTXR1 ANTXR2 ANXA1 ANXA2 AOX1 AP2B1 APLP2 APOL1 AQP8 ARHGAP1 ARL4C ARSL ASPM ATP2B4 ATP8A1 AZGP1 BACE1 BCL11A BGN BHLHA15 BHLHE40 BIRC3 BMAL2 BMPR2 BNIP3 BRSK2 BTG2 BUB1 C5 CALD1 CALU CAMK2N1 CAP1 CAPG CCDC110 CCDC69 CCL18 CCL20 CCN4 CCNB2 CD109 CD58 CD68 CDH11 CDH3 CEACAM1 CEACAM5 CEACAM6 CENPF CENPK CEP170 CEP55 CFL1 CHAD CHEK1 CHRM3 CKAP2 CKS2 CLIC1 CNN2 COBLL1 COL10A1 COL11A1 COL12A1 COL1A1 COL5A2 COL6A3 COL8A1 COMP CORO1C CORO2A CRAT CRIP1 CSTB CTH CTHRC1 CTNND2 CTSB CTSE CTTN CTTNBP2NL CXCL5 CXXC4 CYB5A DAPP1 DCBLD1 DCBLD2 DDC DIO2 DKK1 DKK3 DLGAP5 DLK1 DNASE1 DOCK5 DPEP1 DPP10 DTNA ECE2 ECHDC3 ECM1 ECT2 EDIL3 EDNRA EFNA5 EFNB2 EGF EGLN3 ELAPOR1 ENO1 ENTPD1 ENTPD3 EPB41L4B EPHX1 EPHX2 EPSTI1 ERN1 ERP27 ESRRG ETV1 F11 FAP FAR2 FBN1 FBXO32 FBXW12 FCGR3A FERMT1 FGD6 FHL2 FKBP11 FLT3 FMN1 FN1 FNDC1 FRMD6 FXYD5 GAMT GAPDH GAS2 GATA4 GATM GBP2 GBP3 GCAT GJB2 GLS2 GMNN GNMT GOLM1 GPHA2 GPNMB GPSM2 GPT2 GPX8 GRB10 GRB14 GREM1 GRPR GSTA2 GUCA1C HEPH HK1 HK2 HOXB3 HPGD HPN HUNK IFI27 IFI30 IFI44 IFITM1 IFRD1 IGFBP2 IGFBP3 IGFBP5 IL1RAP IL22RA1 IMPA2 INPP4B ITGA11 ITGA2 ITGA3 ITGB1 ITGB4 ITGB5 JPT1 JUP KCNK1 KCTD16 KIF11 KIF1A KITLG KLB KRT17 KRT19 KYNU LAMA3 LAMA4 LAMC2 LARP1B LCN2 LDHA LEF1 LGALS1 LGALS2 LGALS3 LGALS3BP LIFR LIMS1 LMO3 LTBP1 LUM LYZ MALL MAP4K4 MAT1A MATN3 MCM6 MCOLN3 MET MFAP5 MFGE8 MGLL MKI67 MKNK1 MMP1 MPV17L MPZL2 MST1R MT1F MT1H MTMR11 MUC15 MX2 MXD1 MYH9 MYO1D MYOF NCAPG NCF2 NDC80 NEK2 NOX4 NPC1 NQO1 NR5A2 NRCAM NRG4 NRP2 NT5E NTM NTRK2 OAS1 OAS2 OLR1 ONECUT1 OR4D5 OR8D4 OSBPL10 OSBPL3 P2RX1 PABPC4 PAH PAK3 PBLD PCDH7 PDIA2 PDK4 PDPN PEX5L PHGDH PHYHIPL PLAAT5 PLAC8 PLAT PLAUR PLCB1 PLEK2 PLEKHB2 PLOD2 PLS3 PLXDC2 PLXNC1 PM20D1 PMEPA1 PNLIPRP1 POGLUT2 PON2 POSTN PPARG PRDM1 PRKCI PRLR PROX1 PRRX1 PRSS1 PRSS3 PSAT1 PSMB8 PSMB9 PTF1A PTGER4 PTPRN2 PTTG1IP PWWP3B RAB23 RAB26 RAB31 RAB3D RAC1 RACGAP1 RAD51AP1 RALB RAP1GAP2 RAPH1 RASAL2 RBP1 RBPJL RFTN1 RGN RHBDL2 RIC3 RNF212 RPH3AL RSAD2 RUNX2 RYR2 S100A10 S100A16 S100A4 S100A6 S100P SACK1D SCD5 SDK1 SDR16C5 SEC11C SEL1L SEMA3A SEMA3C SERINC2 SERPINB5 SERPINH1 SERPINI1 SERPINI2 SFN SGIP1 SH3PXD2B SHCBP1 SIDT2 SKAP2 SLC16A1 SLC16A10 SLC16A12 SLC16A4 SLC17A4 SLC25A24 SLC2A1 SLC38A3 SLC39A5 SLC39A8 SLC41A1 SLC43A1 SLC4A4 SLC6A14 SLC6A6 SLPI SNTG2 SORBS2 SPOCK1 SPRY4 SPTLC2 SQLE SRPX2 SSR4 STAT1 STING1 STK33 STK38 STXBP6 SULF1 SULF2 SV2B SYBU SYTL2 TANC2 TAP1 TCEA3 TES TFAP2A TGFBI TGM2 THBS2 TIMP1 TIMP2 TMC5 TMED6 TMEM131L TMEM154 TMEM97 TMPRSS4 TMSB10 TNFAIP6 TNFRSF21 TNFSF4 TNIK TOP2A TPM2 TPST2 TPX2 TRHDE TRIM16 TRIM29 TRIM59 TRPV6 TSC22D1 TSPAN1 TSPAN5 TTLL7 TTN TUBA1C TWSG1 TXN UBASH3B UBE2T USP2 VCAN VCL VEPH1 VIPR2 WDR1 WNK2 WNT2 XBP1 YWHAB YWHAZ ZNF532 ZNFX1
Column: Table_1.XLSX-Table_S3-Unnamed_1
Caption: were obtained (Figure 2A). Of those, 231 DEGs were identified upregulated and 252 downregulated (**Supplementary Table 1**)  Click here for additional data file

Genes (466): ABAT ABCA5 ABLIM3 ACACB ACADL ACSL5 ACSM3 ACTA2 ACTN1 ADAM10 ADAM12 ADAM19 ADAM28 ADAM9 ADHFE1 AFAP1 AHNAK2 AHR ALB ALDOC ALOX5AP ANGPT2 ANLN ANO1 ANPEP ANTXR1 ANTXR2 ANXA1 ANXA2 AOX1 AP2B1 APLP2 APOL1 AQP8 ARHGAP1 ARL4C ARSL ASPM ATP2B4 ATP8A1 AZGP1 BACE1 BCL11A BGN BHLHA15 BHLHE40 BIRC3 BMAL2 BMPR2 BNIP3 BRSK2 BTG2 BUB1 C5 CALD1 CALU CAMK2N1 CAP1 CAPG CCDC110 CCDC69 CCL18 CCL20 CCN4 CCNB2 CD109 CD58 CD68 CDH11 CDH3 CEACAM1 CEACAM5 CEACAM6 CENPF CENPK CEP170 CEP55 CFL1 CHAD CHEK1 CHRM3 CKAP2 CKS2 CLIC1 CNN2 COBLL1 COL10A1 COL11A1 COL12A1 COL1A1 COL5A2 COL6A3 COL8A1 COMP CORO1C CORO2A CRAT CRIP1 CSTB CTH CTHRC1 CTNND2 CTSB CTSE CTTN CTTNBP2NL CXCL5 CXXC4 CYB5A DAPP1 DCBLD1 DCBLD2 DDC DIO2 DKK1 DKK3 DLGAP5 DLK1 DNASE1 DOCK5 DPEP1 DPP10 DTNA ECE2 ECHDC3 ECM1 ECT2 EDIL3 EDNRA EFNA5 EFNB2 EGF EGLN3 ELAPOR1 ENO1 ENTPD1 ENTPD3 EPB41L4B EPHX1 EPHX2 EPSTI1 ERN1 ERP27 ESRRG ETV1 F11 FAP FAR2 FBN1 FBXO32 FBXW12 FCGR3A FERMT1 FGD6 FHL2 FKBP11 FLT3 FMN1 FN1 FNDC1 FRMD6 FXYD5 GAMT GAPDH GAS2 GATA4 GATM GBP2 GBP3 GCAT GJB2 GLS2 GMNN GNMT GOLM1 GPHA2 GPNMB GPSM2 GPT2 GPX8 GRB10 GRB14 GREM1 GRPR GSTA2 GUCA1C HEPH HK1 HK2 HOXB3 HPGD HPN HUNK IFI27 IFI30 IFI44 IFITM1 IFRD1 IGFBP2 IGFBP3 IGFBP5 IL1RAP IL22RA1 IMPA2 INPP4B ITGA11 ITGA2 ITGA3 ITGB1 ITGB4 ITGB5 JPT1 JUP KCNK1 KCTD16 KIF11 KIF1A KITLG KLB KRT17 KRT19 KYNU LAMA3 LAMA4 LAMC2 LARP1B LCN2 LDHA LEF1 LGALS1 LGALS2 LGALS3 LGALS3BP LIFR LIMS1 LMO3 LTBP1 LUM LYZ MALL MAP4K4 MAT1A MATN3 MCM6 MCOLN3 MET MFAP5 MFGE8 MGLL MKI67 MKNK1 MMP1 MPV17L MPZL2 MST1R MT1F MT1H MTMR11 MUC15 MX2 MXD1 MYH9 MYO1D MYOF NCAPG NCF2 NDC80 NEK2 NOX4 NPC1 NQO1 NR5A2 NRCAM NRG4 NRP2 NT5E NTM NTRK2 OAS1 OAS2 OLR1 ONECUT1 OR4D5 OR8D4 OSBPL10 OSBPL3 P2RX1 PABPC4 PAH PAK3 PBLD PCDH7 PDIA2 PDK4 PDPN PEX5L PHGDH PHYHIPL PLAAT5 PLAC8 PLAT PLAU PLAUR PLCB1 PLEK2 PLEKHB2 PLOD2 PLS3 PLXDC2 PLXNC1 PM20D1 PMEPA1 PNLIPRP1 POGLUT2 PON2 POSTN PPARG PRDM1 PRKCI PRLR PROX1 PRRX1 PRSS1 PRSS3 PSAT1 PSMB8 PSMB9 PTF1A PTGER4 PTPRN2 PTTG1IP PWWP3B RAB23 RAB26 RAB31 RAB3D RAC1 RACGAP1 RAD51AP1 RALB RAP1GAP2 RAPH1 RASAL2 RBP1 RBPJL RFTN1 RGN RHBDL2 RIC3 RNF212 RPH3AL RSAD2 RUNX2 RYR2 S100A10 S100A16 S100A4 S100A6 S100P SACK1D SAMD9 SCD5 SDK1 SDR16C5 SEC11C SEL1L SEMA3A SEMA3C SERINC2 SERPINB5 SERPINH1 SERPINI1 SERPINI2 SFN SGIP1 SH3PXD2B SHCBP1 SIDT2 SKAP2 SLC16A1 SLC16A10 SLC16A12 SLC16A4 SLC17A4 SLC25A24 SLC2A1 SLC38A3 SLC39A5 SLC39A8 SLC41A1 SLC43A1 SLC4A4 SLC6A14 SLC6A6 SLPI SNTG2 SORBS2 SPOCK1 SPRY4 SPTLC2 SQLE SRPX2 SSR4 STAT1 STING1 STK33 STK38 STXBP6 SULF1 SULF2 SV2B SYBU SYTL2 TANC2 TAP1 TCEA3 TES TFAP2A TGFBI TGM2 THBS2 TIMP1 TIMP2 TMC5 TMED6 TMEM131L TMEM154 TMEM97 TMPRSS4 TMSB10 TNFAIP6 TNFRSF21 TNFSF4 TNIK TOP2A TPM2 TPST2 TPX2 TRHDE TRIM16 TRIM29 TRIM59 TRPV6 TSC22D1 TSPAN1 TSPAN5 TTLL7 TTN TUBA1C TWSG1 TXN UBASH3B UBE2T USP2 VCAN VCL VEPH1 VIPR2 WDR1 WNK2 WNT2 XBP1 YWHAB YWHAZ ZNF532 ZNFX1
Column: Table_1.XLSX-Table_S4-Unnamed_7
Caption: were obtained (Figure 2A). Of those, 231 DEGs were identified upregulated and 252 downregulated (**Supplementary Table 1**)  Click here for additional data file

Paper: PMC8044951
